Paper: PMC8817125
Source: Rummagene, which extracts columns of genes from supplementary tables. Genes are given as human symbols even where the study used another organism, and not in the table's order.

Column: JCMM-26-855-s001.docx-0-Target
Caption: Thymoquinone (TQ, Figure **S1**)  Supplementary Material  Click here for additional data file
Genes (7): NPPB SOD1 GAPDH SOD2 CCN2 NOX4 NPPA
